Paper: PMC6581673
Gene lists read by software from the paper's tables and supplementary files (Rummagene). Names were converted to human gene symbols, whatever the organism studied; row order is not kept.

Column: fmicb-10-01304.nxml--Well_1
Caption: 6 and 10% NaCl, as well as in presence of different osmolytes and ions (**Table 3**)  Metabolic profiling of V. dokdonensis strain 21D on Biolog PM 9 MicroPlateC1C2C3C4C5C6C7C8C9C10C11C12D1D2D3D4D5D6D7D8D9D10D11D12
Genes (15): ACKR2, C12orf57, C2, C3, C4A, C5, C6, C7, C9, CENPX, DIO2, DIO3, MAB21L3, UBA7, USE1
